Paper: PMC11529985
Source: Rummagene, which extracts columns of genes from supplementary tables. Genes are given as human symbols even where the study used another organism, and not in the table's order.

Column: jciinsight-9-183810-s013.xlsx-Normalised_counts-Symbol; jciinsight-9-183810-s013.xlsx-Raw_counts-Symbol; jciinsight-9-183810-s014.xlsx-Gene_expression_long_COVID-upperSymbol; jciinsight-9-183810-s014.xlsx-Gene_expression_long_COVID-Symbol; jciinsight-9-183810-s014.xlsx-Gene_expression_MECFS-upperSymbol; and 1 more
Genes (588): ACACA, ACADVL, ACAT2, ACSL3, ACSL4, ACSL6, ADORA2A, ADORA2B, AHR, AIFM1, AK4, AKT1, AKT2, AKT3, ALDH1A1, ALDH1B1, ALDOA, ALOX5, ANAPC4, ANGPT1, APH1A, AQP7, ARG1, ASB4, ATF4, ATM, ATP7A, ATR, B4GALT1, BAK1, BATF, BAX, BCL2, BCL2L1, BCL6, BID, BLK, BPI, BRWD1, BST2, BTK, BTLA, BTRC, CACNB4, CALM1, CAMK2D, CARD11, CARD16, CASP3, CASP8, CASP9, CBL, CBLB, CCL2, CCL5, CCNA1, CCNB1, CCNB3, CCNC, CCNT1, CCNT2, CCR1, CCR2, CCR5, CCR7, CD101, CD14, CD160, CD163, CD180, CD19, CD200R1, CD22, CD226, CD244, CD27, CD274, CD28, CD33, CD38, CD3D, CD3E, CD3G, CD4, CD40, CD40LG, CD48, CD5, CD6, CD68, CD69, CD70, CD72, CD79B, CD80, CD84, CD86, CD8A, CD8B, CD96, CDC14B, CDC16, CDC20, CDC42, CDH1, CDKN1C, CDKN2C, CEACAM1, CEACAM3, CEBPB, CEBPD, CFLAR, CHEK1, CHUK, CIITA, CISH, CLCF1, CMKLR1, CNTF, CPA3, CR2, CREB3L2, CREB5, CREBBP, CRLF2, CRTAM, CSF1, CSF1R, CSF3R, CTBP2, CTF1, CTLA4, CTSW, CUL1, CUL2, CXCL11, CXCL8, CXCR3, CXCR6, CYLD, CYP26A1, CYP26C1, DAPP1, DCTN6, DGKA, DGKZ, DHRS3, DIABLO, DLD, DLL4, DNM1L, DNMT3A, DRAP1, DTX4, DUSP1, DVL1, E2F1, E2F2, E2F5, ECHS1, EFNA1, EGF, EHHADH, EIF4B, ELOVL2, ELOVL3, ELOVL4, ELOVL7, ENTPD1, EOMES, FADD, FAS, FASLG, FBXW4, FCAR, FCER1G, FCER2, FCGR2B, FCRL2, FGF10, FOS, FOXO1, FOXO3, FOXP3, FPR1, FUT4, FYN, FZD2, FZD7, GADD45A, GATA3, GATA6, GBP2, GBP3, GK, GLS, GLS2, GNLY, GOT2, GRAP2, GRB10, GRB2, GREM2, GSK3B, GYS2, GZMA, GZMB, GZMH, GZMK, GZMM, HADHB, HAVCR2, HCST, HDAC7, HDAC9, HDC, HEY1, HGF, HIPK1, HLA-DPA1, HLA-DPB1, HLA-DQA1, HLA-DQB1, HLA-DQB2, HLA-DRA, HLA-E, HMGB1, HRAS, ICAM1, ICOS, ICOSLG, ID2, IDO1, IFIT1, IFIT3, IFNA5, IFNA6, IFNG, IKZF1, IL10, IL10RA, IL10RB, IL11RA, IL12A, IL12RB1, IL13RA1, IL15, IL16, IL18, IL1B, IL1R1, IL1R2, IL1RN, IL21R, IL27RA, IL2RA, IL31RA, IL33R, IL6, IL6R, IL6ST, IL7, IL7R, IL9R, INPP5D, INPPL1, IRAK3, IRAK4, IRF2, IRF4, IRF8, IRS1, ITCH, ITGA10, ITGA6, ITGAE, ITGAL, ITGAV, ITGAX, ITGB3, ITGB8, ITPR1, ITPR2, JAG1, JAK1, JAK2, JAK3, JARID2, JUN, JUNB, JUND, KDM3A, KLF2, KLRB1, KLRC1, KLRD1, KLRG1, KLRK1, KRAS, LAG3, LAIR1, LAMP1, LAMTOR3, LCK, LCP2, LDHA, LDHAL6A, LEF1, LEPR, LGALS9, LILRA1, LILRA3, LILRA4, LILRB1, LILRB2, LILRB3, LILRB4, LPAR1, LPL, LRP6, LRRK2, LTBP1, LYN, MALT1, MAML3, MAP2K2, MAP3K8, MAPK1, MAPK11, MAPK13, MAPK14, MAPK3, MAPK8, MAPK9, MBD3, MCL1, MCM5, MCM7, MIF, MMP14, MMP9, MRAS, MS4A1, MS4A2, MS4A4A, MX1, MX2, MYSM1, NAA50, NCF4, NCOR2, NCR1, NCR3, NFAT5, NFATC1, NFATC2, NFATC3, NFATC4, NFE2L2, NFIL3, NFKB1, NFKB2, NFKBIA, NFKBIB, NFKBIE, NKG7, NOTCH2, NPRL3, NR4A1, NRAS, NRL, NT5E, NUP54, OAS1, OAS2, OAS3, OAT, ORC2, ORC4, OSM, PBX1, PBX3, PCTP, PDCD1, PDCD1LG2, PDGFD, PDGFRA, PDGFRB, PDHB, PDK4, PECAM1, PHC3, PIAS1, PIAS2, PIK3AP1, PIK3CA, PIK3CB, PIK3CD, PIK3R1, PIK3R2, PIK3R3, PKN2, PLCG1, PLCG2, PLSCR1, PML, PNOC, PPARG, PPARGC1A, PPM1A, PPM1F, PPP1CB, PPP2CA, PPP2CB, PPP2R1A, PPP2R1B, PPP2R5A, PPP2R5B, PPP2R5C, PPP2R5E, PPP3CA, PPP3CC, PPP3R1, PPT1, PRDM1, PRF1, PRKAA1, PRKCB, PRKCZ, PRKDC, PSMA1, PSMA6, PSMB10, PSMB9, PSMC6, PSMD6, PSME2, PTAFR, PTGER4, PTGR1, PTGS2, PTK2B, PTPN11, PTPN18, PTPN2, PTPN22, PTPN6, PTPN7, PTPRC, PTPRJ, PTPRK, PTPRS, PVRIG, PYCR1, PYCR2, RAC1, RAG1, RARA, RARB, RASGRP1, RASGRP3, RBL2, RBX1, RELA, RGS16, RGS2, RHEB, RICTOR, ROCK1, RORA, RRAGC, RRAS, RSAD2, S100A12, S1PR1, SCP2, SEL1L, SELL, SEMA4D, SESN1, SESN2, SESN3, SF3B1, SFN, SH2D1A, SIGLEC1, SIGLEC5, SIGLEC6, SLAMF6, SLC2A12, SLC2A6, SLC7A5, SLC8A1, SMAD2, SMAD3, SMAD4, SMARCA4, SMC3, SOCS1, SOCS2, SOCS3, SOS1, SP100, SPAG9, SPIB, ST3GAL6, STAG2, STAT1, STAT3, STAT4, STAT5A, STAT5B, STIM1, SUMO1, SYK, TAB2, TAF6L, TAPBP, TAX1BP1, TBK1, TBL1XR1, TBX21, TCF7, TCL1A, TELO2, TGFB1, TGFB2, TICAM1, TIGIT, TIMP1, TLE4, TLR1, TLR10, TLR2, TLR7, TMED2, TNF, TNFAIP3, TNFRSF10A, TNFRSF14, TNFRSF17, TNFRSF18, TNFRSF1A, TNFRSF1B, TNFRSF4, TNFRSF9, TNFSF10, TNFSF4, TNFSF9, TOX, TOX2, TOX4, TPP2, TRAF2, TRAT1, TREM2, TRIM2, TRIM33, TRIM35, TRIM46, TRPC1, TRPM7, TTK, TUSC2, TYK2, TYROBP, UBE2D1, UBE2I, UCP1, UHRF1, USP15, VAV2, VAV3, VCAM1, VDAC1, VEGFA, VSIR, VTCN1, WNT11, XAF1, XIAP, YES1, YWHAZ, YY1, ZAP70, ZBTB16, ZFP36L2, ZNF683

Column: jciinsight-9-183810-s013.xlsx-Housekeeping_raw-Unnamed_0
Genes (12): ABCF1, G6PD, NRDE2, OAZ1, PGK1, POLR2A, PPIA, SDHA, STK11IP, TBC1D10B, TBP, UBB

Column: jciinsight-9-183810-s013.xlsx-Gene_and_Probe_Details-nCounter_Immune_Exhaustion_Panel_-_Gene_and_Probe_Details; jciinsight-9-183810-s013.xlsx-Annotations-nCounter_Immune_Exhaustion_Panel_-_Annotations; jciinsight-9-183810-s013.xlsx-Functional_Themes-nCounter_Immune_Exhaustion_Panel_-_Functional_Themes
Genes (732): ABCF1, ACACA, ACADL, ACADVL, ACAT2, ACSL3, ACSL4, ACSL6, ADH6, ADORA2A, ADORA2B, AHR, AIFM1, AK4, AKT1, AKT2, AKT3, ALDH1A1, ALDH1A3, ALDH1B1, ALDH3A1, ALDH3B2, ALDOA, ALDOB, ALOX5, ANAPC4, ANGPT1, APH1A, APOB, APOC3, AQP1, AQP7, ARG1, ASB4, ATF4, ATM, ATP6V1G3, ATP7A, ATR, B4GALT1, BAK1, BATF, BAX, BCL2, BCL2L1, BCL6, BID, BLK, BMP2, BPI, BRWD1, BST2, BTK, BTLA, BTRC, CACNB2, CACNB4, CALM1, CAMK2D, CARD11, CARD16, CASP3, CASP8, CASP9, CBL, CBLB, CCL13, CCL2, CCL20, CCL21, CCL22, CCL5, CCNA1, CCNB1, CCNB3, CCNC, CCNT1, CCNT2, CCR1, CCR2, CCR5, CCR7, CD101, CD14, CD160, CD163, CD180, CD19, CD200R1, CD209, CD22, CD226, CD244, CD27, CD274, CD276, CD28, CD33, CD38, CD3D, CD3E, CD3G, CD4, CD40, CD40LG, CD48, CD5, CD6, CD68, CD69, CD70, CD72, CD79B, CD80, CD84, CD86, CD8A, CD8B, CD96, CDC14B, CDC16, CDC20, CDC25A, CDC42, CDH1, CDKN1C, CDKN2C, CDY2A, CEACAM1, CEACAM3, CEBPB, CEBPD, CER1, CFLAR, CHEK1, CHRD, CHRDL1, CHUK, CIITA, CISH, CLCA1, CLCF1, CMKLR1, CNTF, CPA3, CPA4, CPT1C, CR2, CREB3L2, CREB5, CREBBP, CRLF1, CRLF2, CRTAM, CSF1, CSF1R, CSF2, CSF3, CSF3R, CTBP2, CTF1, CTLA4, CTSW, CUL1, CUL2, CXCL11, CXCL8, CXCL9, CXCR3, CXCR6, CYLD, CYP26A1, CYP26C1, CYP7A1, CYP8B1, DAPP1, DCN, DCTN6, DGKA, DGKZ, DHRS3, DIABLO, DLD, DLL3, DLL4, DNM1L, DNMT3A, DNMT3L, DRAP1, DTX4, DUSP1, DUSP9, DVL1, DYDC1, E2F1, E2F2, E2F5, ECHS1, EFNA1, EGF, EGFR, EHHADH, EIF4B, ELOVL2, ELOVL3, ELOVL4, ELOVL7, ENTPD1, ENTPD2, EOMES, EYA1, EYA4, FABP1, FABP4, FADD, FAS, FASLG, FBLL1, FBP2, FBXW4, FCAR, FCER1G, FCER2, FCGR2B, FCRL2, FCRL4, FGA, FGF10, FGF18, FGF19, FGF2, FGF22, FOS, FOXO1, FOXO3, FOXP3, FPR1, FUT4, FYN, FZD2, FZD7, G6PD, GADD45A, GAPDHS, GATA3, GATA6, GBP2, GBP3, GCKR, GDF6, GHR, GK, GLS, GLS2, GNG12, GNLY, GOT2, GRAP2, GRB10, GRB2, GREM2, GSK3B, GYS2, GZMA, GZMB, GZMH, GZMK, GZMM, HADHB, HAVCR2, HCST, HDAC7, HDAC9, HDC, HEY1, HEY2, HGF, HIPK1, HLA-DPA1, HLA-DPB1, HLA-DQA1, HLA-DQA2, HLA-DQB1, HLA-DQB2, HLA-DRA, HLA-E, HMGB1, HNF1A, HRAS, HSD11B1, ICAM1, ICOS, ICOSLG, ID2, IDO1, IDO2, IFIT1, IFIT3, IFNA5, IFNA6, IFNG, IFNK, IKZF1, IL10, IL10RA, IL10RB, IL11, IL11RA, IL12A, IL12B, IL12RB1, IL13, IL13RA1, IL15, IL16, IL17A, IL18, IL1A, IL1B, IL1R1, IL1R2, IL1RAPL1, IL1RN, IL2, IL21, IL21R, IL24, IL27RA, IL2RA, IL3, IL31, IL31RA, IL33R, IL36G, IL36R, IL4, IL5, IL6, IL6R, IL6ST, IL7, IL7R, IL9, IL9R, INPP5D, INPPL1, INS, IRAK3, IRAK4, IRF2, IRF4, IRF8, IRS1, ITCH, ITGA10, ITGA6, ITGAE, ITGAL, ITGAV, ITGAX, ITGB3, ITGB8, ITPR1, ITPR2, JAG1, JAK1, JAK2, JAK3, JARID2, JUN, JUNB, JUND, KCNK2, KDM3A, KIR3DL3, KLF2, KLRB1, KLRC1, KLRD1, KLRG1, KLRK1, KRAS, LAG3, LAIR1, LAMB4, LAMP1, LAMTOR3, LCK, LCP2, LDHA, LDHAL6A, LEF1, LEPR, LGALS9, LIF, LIFR, LILRA1, LILRA3, LILRA4, LILRB1, LILRB2, LILRB3, LILRB4, LPAR1, LPL, LRP6, LRRK2, LTBP1, LYN, MAGI2, MALT1, MAML3, MAP2K2, MAP3K13, MAP3K8, MAPK1, MAPK10, MAPK11, MAPK13, MAPK14, MAPK3, MAPK8, MAPK9, MBD3, MCL1, MCM5, MCM7, MIF, MMP14, MMP3, MMP9, MRAS, MS4A1, MS4A2, MS4A4A, MST1R, MX1, MX2, MYSM1, NAA50, NCF4, NCOR2, NCR1, NCR2, NCR3, NFAT5, NFATC1, NFATC2, NFATC3, NFATC4, NFE2L2, NFIL3, NFKB1, NFKB2, NFKBIA, NFKBIB, NFKBIE, NKG7, NOS2, NOTCH2, NPRL3, NR4A1, NRAS, NRDE2, NRL, NT5E, NTF3, NUP54, OAS1, OAS2, OAS3, OAT, OAZ1, ORC2, ORC4, OSM, OSMR, PBX1, PBX3, PCK1, PCTP, PDCD1, PDCD1LG2, PDGFD, PDGFRA, PDGFRB, PDHB, PDK4, PECAM1, PGK1, PGLYRP2, PGLYRP3, PHC3, PIAS1, PIAS2, PIK3AP1, PIK3CA, PIK3CB, PIK3CD, PIK3R1, PIK3R2, PIK3R3, PITX2, PKN2, PLCG1, PLCG2, PLSCR1, PML, PNOC, POLR2A, PPARG, PPARGC1A, PPIA, PPM1A, PPM1F, PPP1CB, PPP2CA, PPP2CB, PPP2R1A, PPP2R1B, PPP2R5A, PPP2R5B, PPP2R5C, PPP2R5E, PPP3CA, PPP3CC, PPP3R1, PPT1, PRDM1, PRDM16, PRF1, PRKAA1, PRKAA2, PRKAG3, PRKCB, PRKCZ, PRKDC, PRL, PSMA1, PSMA6, PSMB10, PSMB9, PSMC6, PSMD6, PSME2, PTAFR, PTGER4, PTGR1, PTGS2, PTK2B, PTPN11, PTPN18, PTPN2, PTPN22, PTPN6, PTPN7, PTPRC, PTPRJ, PTPRK, PTPRS, PVRIG, PYCR1, PYCR2, RAC1, RAG1, RARA, RARB, RASGRF1, RASGRP1, RASGRP3, RBL2, RBX1, RELA, RELN, RGS16, RGS2, RHEB, RICTOR, RIMKLA, ROCK1, RORA, RRAGC, RRAS, RSAD2, RXRG, S100A12, S1PR1, SCN2A, SCP2, SDHA, SEL1L, SELE, SELL, SEMA4D, SESN1, SESN2, SESN3, SF3B1, SFN, SFRP1, SFTPA1, SH2D1A, SHC4, SIGLEC1, SIGLEC5, SIGLEC6, SLAMF6, SLC2A12, SLC2A6, SLC7A5, SLC8A1, SMAD2, SMAD3, SMAD4, SMAD9, SMARCA4, SMC3, SNAI2, SOCS1, SOCS2, SOCS3, SOS1, SP100, SPAG9, SPIB, ST3GAL6, STAG2, STAT1, STAT3, STAT4, STAT5A, STAT5B, STC1, STC2, STIM1, STK11IP, SUMO1, SYK, TAB2, TAF6L, TAPBP, TAX1BP1, TBC1D10B, TBK1, TBL1XR1, TBP, TBX21, TCF7, TCL1A, TDRD1, TELO2, TERT, TGFB1, TGFB2, TICAM1, TIGIT, TIMP1, TLE4, TLR1, TLR10, TLR2, TLR7, TMED2, TNF, TNFAIP3, TNFRSF10A, TNFRSF14, TNFRSF17, TNFRSF18, TNFRSF1A, TNFRSF1B, TNFRSF4, TNFRSF9, TNFSF10, TNFSF18, TNFSF4, TNFSF9, TOX, TOX2, TOX3, TOX4, TPP2, TRAF2, TRAT1, TREM2, TRIM2, TRIM29, TRIM33, TRIM35, TRIM36, TRIM46, TRIM48, TRIM9, TRPC1, TRPC6, TRPM7, TSLP, TTK, TUSC2, TWIST1, TYK2, TYROBP, UBB, UBE2D1, UBE2I, UCP1, UHRF1, ULBP2, ULBP3, USP15, VAV2, VAV3, VCAM1, VDAC1, VEGFA, VSIR, VTCN1, WNT11, WNT2, WNT3, WNT3A, WNT4, WNT6, XAF1, XIAP, YES1, YWHAZ, YY1, ZAP70, ZBTB16, ZFP36L2, ZNF683

Column: jciinsight-9-183810-s016.xlsx-Long_COVID_Causal_Networks-2000-2024_QIAGEN_All_rights_reserved
Genes (98): ADAMTS5, ADGRE2, ALB, B2M, BCL3, BST2, CCAR2, CD200R1, CD22, CD38, CD40, CD40LG, CD79A, CIITA, COPS7A, CTCF, CTLA4, CYP1A2, DCN, DIRAS3, DMRT1, DTX1, EBI3, EFEMP1, F7, FES, GNG7, GUCY1B1, HAPLN1, HFE, HLA-DQB1, HOXA10, HRG, HRH3, IFNA10, IFNA14, IFNA16, IFNA17, IFNA21, IFNA7, IFNAR1, IFNAR2, IFNG, IFNK, IFNW1, IL18R1, IL2, IL21R, IL27, IL4, INPP5D, KSR1, LTF, MAPK3, MMP14, MPRIP, MSH2, NEK1, NFAT5, NRP1, OVOL1, OVOL2, PARP9, PIBF1, PIK3C3, PLCG2, POR, POU2AF1, PRDM1, PSMB9, PTGS2, QKI, RAD21, RBPJ, REL, RELB, RFXAP, RIPK2, RXRG, SEMA4D, SERPINE1, SHARPIN, SIRT1, SMC3, SSB, TICAM2, TNFRSF18, TNFRSF9, TNFSF13, TP63, TRAF5, TRG, TRPV1, TYK2, UBE4B, YBX1, YBX3, ZBTB32

Column: jciinsight-9-183810-s016.xlsx-Long_COVID_Upstream_Regulators-2000-2024_QIAGEN_All_rights_reserved
Genes (105): ACOX1, ADGRE2, ALB, B2M, BCL3, BIRC5, C3, CD38, CD40, CD40LG, CDK9, CIITA, CLOCK, CR2, CSF3, CTCF, DCN, DIRAS3, DMRT1, DNMT3B, DYSF, EBI3, EIF4E, EPOR, FGF19, FOXC1, GUCY1B1, HAPLN1, HFE, HLA-DQB1, HOXA10, HRG, HRH3, IFNG, IL1RN, IL2, IL21, IL21R, IL25, IL27, IL4, IL5, INPP5D, INSIG1, KAT2A, KDM1A, LEF1, LIPE, MAPK14, MAPK3, MAPT, MMP14, MMP9, MSH2, NFAT5, NFKB1, NFKB2, NFYA, NFYB, NLRP3, NOS2, NPC1, NR3C2, NRP1, OVOL1, OVOL2, PARP9, PIK3C3, PLCG2, POR, POU2AF1, PPP2CA, PRDM1, PTGS2, QKI, RAD21, RBP3, RBPJ, REL, RELB, RFXAP, RXRG, SALL4, SEMA4D, SERPINE1, SIRT1, SMC3, SOX4, SSB, STAT4, STK40, TGFB1, TICAM2, TLR2, TNFRSF9, TNFSF13, TNFSF13B, TP63, TRG, TRPV1, VEGFA, VIP, YBX1, YBX3, ZBTB32
